Paper: PMC9428896
Gene lists read by software from the paper's tables and supplementary files (Rummagene). Names were converted to human gene symbols, whatever the organism studied; row order is not kept.

Column: JEV2-11-e12254-s001.docx-0-Primary_antibodies
Caption: 30 min at RT. Sections or fixed cells were incubated with primary antibodies (Table **S1**)  Supporting information  Click here for additional data file
Genes (11): CD63 CD81 CD9 GLUL RLBP1 VAMP1 VAMP2 VAMP3 VAMP4 VAMP7 VAMP8
